Paper: PMC6579516
Gene lists read by software from the paper's tables and supplementary files (Rummagene). Names were converted to human gene symbols, whatever the organism studied; row order is not kept.

Column: elife-45185-supp2.xlsx-Sheet1-Unnamed_7
Caption: central domain (4.3 Å) (Figure 1c, Figure 1—figure supplements 2–3, Figure 4—figure supplements 2–3, **Supplementary file 2**)  Proteins identified by mass spectrometry analysis of purified 5’ ETS, 5’ ETS-18S5’-domain, 5’ ETS-18Scentral-domain particles used for structural studies shown in Figure 1—figure supplement 2.Proteins associated with the 5’ ETS (yellow), 5’ domain (pink), central domain (light blue) are highlighted in bold
Genes (36): HSPA8 ESF1 PABPC1 WDR75 WDR3 UTP4 SUMO1 UTP3 HAS1 NOP58 AATF WDR36 UTP6 UTP15 UTP18 MPHOSPH10 RRP36 UTP11 SNU13 IMP3 FCF1 HEATR1 PYDC1 NGDN IMP4 WDR46 ACACA DNTTIP2 TBL3 WDR43 PWP2 SRFBP1 NOP56 RRP9 SOFU1 TRAP1

Column: elife-45185-supp2.xlsx-Sheet1-Unnamed_11
Genes (51): PWP2 UTP23 WDR75 IMP3 HAS1 KRR1 UTP4 HEATR1 IMP4 RRP9 WDR46 UTP11 TRAP1 UTP15 DKC1 HSPA8 ACACA NGDN WDR36 DNTTIP2 RRP36 UTP6 PYDC1 HAGH WDR3 SOFU1 NOP56 PABPC1 ESF1 NOP58 ADH1A SSBP1 FCF1 MPHOSPH10 UTP3 KRI1 AATF SRFBP1 RPH3AL PDCD11 TBL3 NHP2 GAR1 NOL6 DDX52 UTP18 WDR43 SUMO1 NOP10 SRSF5 SNU13

Column: elife-45185-supp1.xlsx-Fig_1B-T_Gene_names; elife-45185-supp1.xlsx-Fig_1B-T_Gene_names_1
Caption: the iBAQ values for each ribosome biogenesis protein of interest. Data are available in **Supplementary file 1**  Mass spectrometry analysis of pre-ribosomal particles
Genes (50): RRP12 DNTTIP2 TBL3 NOP14 NOP9 NHP2 UTP15 FCF1 RRP9 UTP23 SOFU1 WDR46 UTP11 KRR1 PDCD11 RPH3AL IMP3 UTP6 AATF UTP3 NSMCE3 WDR43 BMS1 UTP18 DKC1 NOL6 ESF1 UTP4 DDX52 NOP10 UTP20 EMG1 FAF1 NOP56 NOP58 GAR1 SNU13 MPHOSPH10 KRI1 IMP4 PWP2 RSL1D1 SRFBP1 GFM1 HEATR1 NGDN PNO1 RCL1 WDR36 MBD5
